Source: Rummagene, which extracts columns of genes from supplementary tables. Genes are given as human symbols even where the study used another organism, and not in the table's order.

Genes (21): KPNA6, ZNF652, ATG12, CBX5, DYRK1A, YY1, DSCAM, CAMKK2, PLAGL2, PAG1, MAP2K6, SKP2, SOBP, DACT1, REST, GAPDH, TMEM245, TMED7-TICAM2, QSER1, IL6ST, SHANK3
Column: Table1.docx-0-Table_S1
Caption: Click here for additional data file

Genes (306): CHAMP1, CORO2A, YY1, RAN, FEM1B, NEUROD1, IL6ST, TRIM44, H3-3B, AFF1, FSTL1, RAP1A, KLK4, ATG12, PPP1R12B, ZFP36L2, RHOU, TBC1D24, FLT1, DYNC1LI2, SAR1A, NFIA, SKP2, ZBTB20, PTGER3, PRDM7, DISC1, DHX36, EIF4E1B, RAPGEF3, DUOXA1, BEND4, NPAS4, APBA2, SCML1, TBC1D12, TRAF6, RBX1, GZMB, DSCAM, NHSL3, USB1, E2F2, FRMPD4, ERAP1, POMGNT1, PI15, MPP3, FMNL3, TGFBRAP1, PODXL, TMCO1, TNFRSF9, ZNF134, RIMS4, HECTD4, ANP32E, HDLBP, GRIK3, CPD, DACT2, CCNP, SLC9A8, SMOC1, APLP2, ALDH3A2, ART3, PRR23D1, ZNF260, NFAM1, APOC2, SETD3, CHP2, RAB10, CSNK1G2, ALPK3, SPDYE5, NKX3-1, PROK2, USP6NL, HDAC4, COQ10B, MRTFB, PLCXD2, PRR20D, CACNG8, CD274, SPOPL, JADE3, TAF4, PRDM11, ACSF3, GTF2A1L, RBM12, REST, SLC7A6, FOXQ1, PRR23C, DMRT1, ZNF652, ZFPM2, SOBP, KPNA6, TOLLIP, TMEM245, PAX8, WWC2, FBXO31, PLEKHA1, WFDC12, MXD3, TRIM55, RBMS3, WDR64, NR2C2, PRR20E, IL17RD, FCGR1A, SULF1, RPL15, SIGLEC1, UTP18, TMPRSS13, NT5DC1, PRXL2B, EEIG1, PARVA, CELF4, NDP, KCNMA1, SPEG, RNF168, CD3G, TRIM4, KCNIP2, C4orf46, LRP2, RNF150, ZNF705A, MAMLD1, RPN2, EPB41L3, MAPK1, VPS53, PRLR, IL21R, CBX5, DNAJC6, C10orf71, TMED7-TICAM2, HM13, ZFP28, CNTN5, RSPH4A, SOCS2, CCDC174, PSD3, SDAD1, NEUROD4, ATRN, ZNF71, ELAC1, TRIB2, LIX1, RAB6D, TRAF3, WDR31, ZNF124, KRT74, SSH1, POLR2L, IQSEC2, PTPN11, STON1-GTF2A1L, LBX2, SOST, KBTBD7, CDCA7L, SLC30A4, AGK, CCSER2, PHC3, BRD4, TRIL, TOB2, SRGAP2, PLCB1, EMB, PRR23D2, CCNI2, GOLT1A, SRSF10, SHE, CAMKK2, SLC20A2, TBC1D16, KCNC3, SINHCAF, ZNF705D, PRR29, AQP8, GPR156, DACT1, NRIP3, CELSR3, MBIP, PIM2, SH3GLB1, KDSR, AKR1C4, GFPT2, PAPPA, PRPSAP2, CREBRF, RAB3C, CHIT1, KIAA1958, NEK1, SH3TC2, DYRK1A, FGD1, NCAPG, MAP2K6, SERINC1, SLC25A6, PDIA4, ACOD1, DCX, CHST2, PAG1, AKAP19, SSPN, FANCA, SLC2A1, COL6A2, CSTPP1, CRLS1, CCDC125, PLAG1, AHSA1, LCE1C, UTY, ZNF595, STOX2, PRR20B, BAALC, MSI2, PLAGL2, TSPAN17, ATXN7L3B, METTL4, NUAK2, HSPA12A, ZSWIM5, SPPL2B, SHANK3, VPS35, SARM1, IQSEC1, CACNA2D4, RP1L1, TRHDE, OPRM1, ACP1, ZNF776, RDX, ZNF599, DMXL2, UHRF1, XPO5, ARL8B, PRR20A, AK7, CC2D2B, EXOC5, SMIM5, GIPC3, GLOD4, TMEM178B, ARMC3, RBBP9, PRR20C, FOXI2, CD300LG, IGF1, GPN1, ZNF514, QSER1, HDDC3, ARID5B, CHST11, POLA2, GLP2R, BHLHE40, GALNT3, PTGES3, MECP2, OTUB2, EIF4G3, PSMA1, SBDS, NUP160, TYW3, SRP19, TLE2, WDFY3
Column: Table4.xls-Sheet1-miRDB
Caption: Click here for additional data file

Genes (220): VAT1L, ZNF514, RASGRF1, NUFIP2, CDCA7L, UMPS, VANGL1, NSFL1C, CTDP1, FCRLB, JADE2, RNF144B, KSR1, REST, NHSL3, TFCP2L1, PDIA4, SYT12, TOB2, TMEM245, PIWIL2, SAR1A, PTCHD1, DDI2, GLIPR2, HSPA12A, SAMD8, CHIT1, SOBP, QSER1, EIF4G3, MEF2D, WWC2, METTL4, TMCO1, TAF1, PRIM2, ZNF652, PDE1B, IL6ST, ATG12, MED19, TLK2, CADM4, DCX, NUP155, SACK1F, TRAF3, KIF26B, NFX1, DACT1, LENG9, PDPK1, PEX2, GFPT1, ARL10, IL1RAPL1, RSPH4A, NXPE3, MAPK1, PTRH2, IPO9, RAB11A, LDLRAD2, AAK1, ZFPM2, SLC30A8, CD226, UBQLN4, FRMPD4, PITPNA, DCAF12, SDAD1, MOCS1, CAMK1D, SOX6, NFKBIA, PDIK1L, ALPK3, RTN2, SFT2D3, CBL, IGF1, GSTM5, MAPK1IP1L, TENT4B, PSD3, RIT1, UBE2W, ADD2, NFRKB, SGCZ, SLC49A3, UCK2, HAPSTR1, ACP6, WDR97, YY1, FOXG1, VAT1, OTUB2, CSNK1G2, ZKSCAN1, FAHD2A, C1orf21, NPAS4, LNPEP, RIMS4, SLC2A3, AP4B1, CAMKK2, MRTFB, SLC38A1, SARM1, PHF7, IMPG1, FZD5, C6orf89, GSTM4, CSNK1G1, FOSL2, XPO5, KPNA6, TBX6, PTPRT, ABI2, RAB10, SKP2, SRSF10, CUEDC1, BMP8A, WDR37, RBMS1, CD3G, SERINC1, UCK1, RBMS3, PER2, FBXL20, ZNF507, ACYP1, IGF1R, CRLF3, DENND2B, ATP5MF-PTCD1, BMP8B, ZNF335, SHANK3, PAG1, SCAMP2, FKBP5, CSRNP3, ZFP36L2, DCBLD2, SOX7, PLAGL2, KCND1, NOVA2, KDSR, MNAT1, RAB15, RCC2, GRSF1, TSPAN17, SAMD1, PTCD1, ANKRD52, GNAT1, GRIK3, ZDHHC9, PAX8, MAP2K6, DYNC1LI2, SLC2A14, DYRK1A, CBX5, TOGARAM1, TLR8, TMED7-TICAM2, VIRMA, ZBTB20, SUFU, C15orf61, BCL2L2, CALN1, SCN5A, HNRNPA1, TRABD2B, AP1AR, SBDS, FANCA, ATG2A, ALS2, KIF2A, WBP2, BMP2, PEF1, CDC20B, MED12L, COQ10B, ACOD1, C1orf210, DUSP8, TCF23, AGO1, SIX5, CDC42BPA, GOLT1A, H3-3B, CREBRF, TOLLIP, PAPOLG, GRB2, LAS1L, MROH8, DSCAM, NEUROD1, HDDC2, IQSEC2, CBX3
Column: Table4.xls-Sheet1-Targetscan
Caption: Click here for additional data file

Genes (2112): BNIP2, CASZ1, SLC2A1, ARHGAP32, FRMD5, SCN8A, ZNF512B, LPP, CDIP1, HMGA1, SUDS3, WDR37, MAP3K21, FBXO31, CEBPG, H4C14, CRLF3, ENTPD6, NUP210, AGAP1, ITPRIPL2, UBR1, DNAJB5, FGF5, FDX2, DHCR7, SECISBP2L, ZNF189, SPOPL, KIF16B, SLC38A1, L3MBTL2, QSOX2, CGNL1, SGPL1, ZNF740, DYNLT1, TRIAP1, SELENOT, CYB561, NAA60, OTUD7B, FKBP4, ORAI3, MGAT5, CUX1, SRC, PLEKHO2, BHLHE40, TMEM50A, UNC13B, MBD6, PRDM10, RREB1, RCC2, ITPRID2, SLC27A1, AHCTF1, PRKACA, WWTR1, BCAS4, YAF2, CENPX, RANBP3, SCARF1, FTSJ1, PGP, DCK, SLC1A4, GEMIN7, RPAIN, CLOCK, PCDHA3, PUS7L, MTRF1L, FGFBP3, ZNF385A, CYB561A3, CAMK2N1, ENTPD5, KDM5C, MED13L, KYNU, SBDS, OAZ1, ACBD5, LZTS3, TRIM4, EZH1, TGFA, TGOLN2, DNAJC11, GALNT3, POLR2C, OPA1, CAVIN1, PCDHA6, PLXNA4, S1PR3, RLIM, MTF1, ARFRP1, SEC61A1, BAZ1A, ATOSB, CPSF7, UHMK1, EPHA10, DCP2, ZNF395, HMBS, LEAP2, SLC7A6OS, ALG12, GGA1, UVRAG, SPATS2, ARL10, SLC12A8, TM9SF2, SPTY2D1, IGSF3, MARVELD1, NTN1, ZC3H6, RFTN1, CENPW, ABHD2, MTERF4, FOXJ3, GOSR1, EXOC8, POLR2J, TEAD3, TEAD1, KMT5A, NUP160, SOS1, APOLD1, FGR, FBN2, NECTIN1, RORA, GXYLT1, PRKCH, ERBB2, PCCA, MGLL, PHF20, DDX39B, LRATD2, PRPSAP2, ATF7IP2, HIPK3, METTL16, AMD1, PDIK1L, TMEM106B, SKP1, NDUFA11, S1PR1, PPP1R9B, IRF4, PCDHA9, ACOT13, CDC42SE2, SLC36A1, AGTPBP1, DOCK2, VPS8, SMURF1, RAB1B, TEAD2, ATF6, CCSER1, CLPB, MSL2, SYMPK, MED19, COQ7, TAOK2, ANO6, FBXW11, PAQR4, MAK16, LRRC14, SPPL2B, HDAC7, SUSD1, INO80, RAB33B, DDI2, ADNP2, ADAT2, ZMIZ1, PEAK1, ATP2B2, ITGA5, NUDT5, SRGAP2, SH2D5, PCNX1, KAT2B, SLC7A5, CDC5L, KXD1, IGF1R, NKX3-1, TP53INP2, DAZAP1, PDAP1, AGAP2, DHCR24, ACTN4, ANTXR2, CDK8, RPN2, PNMA5, IL1RN, PSMD1, PCYOX1, TRIB2, GPT2, PDK1, DOT1L, C1orf226, SEC23IP, ADPRH, RAB15, KAT7, WTAP, DHX36, TRIM44, SCHIP1, PFKFB4, JPH3, SDAD1, RAB11FIP5, CTNND1, PGAP6, RCBTB1, RAB36, HIPK2, CLDN12, ZMIZ2, ATF3, TNFAIP8, MUL1, SLC25A25, UHRF1, DBN1, ABT1, SKP2, GMEB2, SLC7A6, RBX1, NXN, VKORC1L1, TRIB3, SPRY4, EHD1, C8orf33, MTR, MARVELD3, GRHL2, INS-IGF2, NPTX1, NR4A1, TOR2A, CTNNA1, CES2, NIPSNAP2, SYNE2, NAV1, PXN, FOXP2, CRIP1, ZNF710, GATA6, DPM2, TBXA2R, AMMECR1L, NEO1, KBTBD6, GFPT2, ANKRD17, CBL, CNIH1, UNC119B, PABPN1, CLTB, ADARB1, CLEC2D, CNOT1, FADS1, BTBD2, MFSD12, DAAM2, CSNK1G1, FTO, TSPAN17, NR2C2, STX1B, RNF213, CLSTN1, ZNF764, BRI3BP, TLK1, ARID3B, ULK1, RLIG1, FEM1A, SOBP, PPP1CA, PHF21A, GPRASP2, ILF3, ERG, MNT, BAG1, ACSS2, PPFIBP1, DDX47, NCOR2, CTPS2, TUB, ZNF134, KLHL12, IL1RAP, TENT5C, RFXAP, NUP58, STARD8, MRGBP, LPGAT1, NAP1L4, ITGA11, DGKD, CCDC32, CPNE3, WNK3, PPL, KCTD5, CALD1, NUFIP2, LSM14B, FBXO33, NR1H2, TRAM2, AGXT2, MECP2, ISCA1, SPIN3, AMMECR1, TRAF3, TMEM229B, PPRC1, STAT5B, DENND2B, RASGRP1, ERLEC1, FOSL1, MZT2B, CAB39L, INA, NCK1, NFAT5, THAP3, CYP4V2, BTBD7, TAPT1, WNK1, E2F2, LAMTOR5, PWWP2B, ROCK1, VAC14, VPS37C, AFF1, SELENOW, FSTL1, HMGCS1, RTL10, FADD, PSMA1, SERPINE2, DCP1A, ACYP1, PTGES3, GSTO2, TUBA1C, DSCAM, CCDC90B, RPRD1A, ROGDI, EPG5, GLI2, PCDHAC1, C12orf43, CA12, JADE2, KANSL3, MBD1, SAPCD2, METTL6, PLEKHF1, TRIB1, XRCC3, PCNX3, DBNDD1, GPNMB, TBC1D22B, HELZ, PLEKHG3, SULT1A1, DNAJB1, PLP2, CCDC93, VPS13B, EMCN, COTL1, MED22, FYTTD1, ZHX2, NEIL3, CECR2, MYCBP, CCNJL, LOXL2, ESYT1, FAM234B, P3H1, AGRN, RAB8B, PDCD2, RNF24, SLC37A4, KSR1, SMURF2, DIDO1, DNASE1L1, CARM1, SPATA2L, PRRC2B, TRMU, H3-3B, NNMT, MED28, SUCO, HAPSTR1, GOSR2, RC3H1, ENAH, GPN1, CASP2, ELFN2, TMEM268, MICALL1, ZNF213, SH3GL1, VASH1, ARMC1, PAPOLG, RNF121, PGM2, CTDP1, NLRP1, NOP2, SIK1, AIDA, GNG12, KIF1B, ADCK5, VCPIP1, RBMS1, TNS3, PKIG, NEU1, HAS3, ARL2BP, MPRIP, RWDD2B, MAPK9, HDLBP, TUBGCP5, SLC35E1, ASB1, LONRF2, KLHL18, TBC1D12, ZDHHC9, CREBRF, MRTFB, XK, PRKAA2, SPARC, PPP1R3D, CUEDC1, CERK, GET1, GPR156, NECAB3, NRP1, NID1, HTRA3, PHF13, TRIM2, ENOSF1, DISC1, IRAK1, TP53, HYCC2, SOX4, SCD, GAS1, MTCH1, CLCN6, UNK, ITGA2, NCAPD2, ADIPOR2, HNRNPA1, AP2B1, C9orf152, KHK, SUSD6, CDA, MTHFR, AHCY, PAPPA, SF3A1, OSBPL5, CDC34, JPT1, IGFBP4, VIRMA, SLC35F2, KIAA0930, TRAF5, TTC1, XPO5, ZNF638, KCNC4, GSTM4, ABCG4, SPTAN1, MSI2, EIF2B5, NMNAT1, AHNAK, HSD17B12, RDH10, PCGF2, RAD23A, TNRC6C, SCML1, EMB, TBCK, INTS6, PIK3R3, TNRC6B, C11orf58, JAG1, MRPS16, MAPK1IP1L, PHC3, ALDH1A3, NIPSNAP1, FNBP1, EP400, TMEM181, NUDT19, FOXD1, ATG2B, ARHGEF26, NCOA1, RMND5A, CDK16, CYB5R1, TAOK1, NEDD4L, TUFT1, CLDN7, NUDT16, ZBED1, ATG9A, TDRD7, MMEL1, MEX3A, HSPB8, FAM32A, TICAM2, ERBB4, DYNC2I1, NAGA, BCLAF1, SLC39A9, WDCP, MAPKAPK2, POFUT1, FRS2, USB1, MAP3K13, MOB1B, HOOK3, CAPN2, ZNRF3, SLAMF7, TBX2, MBOAT7, WNT7B, RACGAP1, DCN, KLHL21, RPS6KA2, RRP1B, CLBA1, SLC50A1, POU2F1, PRRC2C, WFS1, PDXP, ASPA, CPSF6, CLU, MRFAP1, TAF1, KIAA0513, SLC29A1, SAR1A, AHSA1, MAL2, ACO1, PFKFB2, NHERF1, INO80E, UNG, PTGR3, AFF2, UTP18, NAT10, FYRD1, ZNF263, ACTMAP, PLXNA3, ZNF362, H2AZ1, WNK2, ABR, TOR1B, PACC1, EEIG1, ZNF384, TGIF2, PER3, PCDHA5, PLEKHG2, ADGRE5, UBTF, HMBOX1, CABLES2, WDR19, AP2M1, CBS, LSS, GATA2, ZNF772, ANKRD13C, NPAT, NID2, UBA52, ULBP2, FAABTP, ZER1, APLN, CILK1, RNF14, NOTCH2, GAMT, ATP5IF1, POLDIP3, PEX19, EPAS1, CRTC3, USP53, CDK6, GPR107, ACVR2B, STEAP2, JMJD4, RAD50, TMEM259, TSPAN14, NDP, AGO2, SLC38A2, ZCCHC24, CISH, PGAM1, MGA, TIPARP, PPP1R13B, ASF1A, THSD4, RNF4, PTBP2, GALNT6, ZNF182, COX19, SLC5A3, ZBTB14, SLC17A9, TMEM203, H2AX, BAP1, ZNF652, RAP1B, PHLDA1, EXD2, PRRT1, MYBBP1A, EXOC5, CHEK1, VASP, PLEKHA1, PMEPA1, SNIP1, NGFR, STK24, MICAL3, RBM4, PNPO, CHPT1, TAF5L, PITPNA, ZFP41, MSH3, ARF3, H2AJ, SPMAP2, RIOK1, SEC63, BRD3, DNAJC30, GAB3, SYS1, TMCC3, NFATC2IP, BGN, RAB4B, PALM, GNS, INHBA, TMEM135, EMSY, INTS4, CHST3, ENTR1, CDK18, RBMS2, BBS1, TMED7-TICAM2, KMT2A, ZNF623, NCEH1, FBLIM1, SND1, ACSM2A, TMCO6, MYO1B, CDC50A, CAB39, TLE3, SNX30, NCBP2, LDLRAP1, FAM76A, EIF2S2, VPS35, TOM1L2, SETDB1, ANXA2, TRAF6, RUBCN, DCBLD2, RALGAPB, CBX5, ARFGAP2, CTSH, SPATS2L, PCSK1N, GEMIN2, RGS16, DHX34, MED6, NEK1, PTPDC1, ACO2, SKA1, ATG12, PTTG1IP, CNOT2, PPP6R2, EIF4E2, ABL2, PPARGC1B, RAB6A, POLR2D, ZNF821, PALB2, THUMPD1, HOXC6, S100A14, SRSF10, FOXG1, GFPT1, RAB4A, ADIPOR1, GOLT1A, ARID1A, POM121C, ZNF503, DMWD, TMEM167A, TTR, FOXRED2, PLEC, BICRA, CCN5, ALG3, NAT9, TBC1D16, CBX2, FKBP9, VAMP2, FCGR3B, DVL3, PIGT, ZNF554, TBC1D30, NAAA, PCDHA13, STK35, PDPK1, PRRX1, FRYL, GOLPH3L, NSD2, AEBP2, CD44, PGPEP1, BOD1, SUPT7L, ZNF436, LRRFIP2, EEF1G, AEN, LETM1, INHBB, SRGAP1, UBR4, POMGNT1, LRRC8A, MED15, UTP15, IL17RE, NADK, SERINC1, ST6GAL1, ZDHHC24, ZNF280C, RGS5, PLEK, MAFG, ZNF592, ZBTB46, IGDCC3, RAPGEFL1, PEF1, CANT1, SMOC1, SELENON, PARP16, PATJ, GUCD1, ZFYVE1, NECTIN2, SBF1, NAPG, IREB2, ARID5B, IQGAP3, SPDEF, SNRNP40, IFNAR2, FOXK1, IPO4, SLC6A6, ATP6V1C1, YEATS4, SEH1L, DEPDC1B, PLEKHA2, TULP4, SERPINA3, GIMAP8, STX6, NKIRAS2, PCDHA2, RALBP1, CDC50B, SLC22A23, FLNA, NR2C1, ATXN7L3B, NDFIP2, HR, SYNJ2BP, CMTM6, AXIN1, VAV3, ZBTB5, TFCP2, ZC3HAV1, BRPF1, ATP6V0A1, SPNS1, CALU, CHD2, CYP1B1, SH3PXD2B, FAM8A1, TMEM200A, LMNB2, KCTD2, PITPNM2, BTRC, ZNF260, ABCD1, WWP2, CELSR1, DIABLO, POLR2G, DCLRE1B, ZNF776, ARHGAP30, DDX3X, LYRM2, TMTC1, PHF8, FOXJ2, VAT1, PFKM, FLCN, FLT1, ARHGEF18, KIF2A, DEK, SPPL3, TUBGCP2, SNX9, CLK4, CCDC25, BET1L, ENDOD1, MIDEAS, MAP3K14, ANKFY1, MRPS17, EMC8, WDR35, TMTC3, CLK2, DAB2IP, EMC10, GOT2, PKN2, ZDHHC2, AKT1S1, NAA15, MAX, TXLNA, CBX3, FGFRL1, ARHGAP11A, PLPP2, ZFP36L2, AKAP11, CUL3, KMT5B, PI4KB, PLA2G12A, MSRB3, TBC1D14, FLYWCH1, FAM161B, SLC71A1, AAMP, IFT22, BLOC1S3, CEMIP, PKP4, TUBA1B, PGRMC1, IP6K1, STK40, CACNG8, ARSD, DELE1, KRT80, NHLRC2, PPME1, DDX3Y, MAPK8IP2, ATP8B2, SYNM, HARS1, GET4, PARVA, LIPG, OPN3, SH3BGRL2, RANBP10, PCDHA1, CCSER2, SREBF2, GATD1, AZIN1, MFAP3L, SETD5, PANK3, PPID, ZNF331, DGCR2, NYNRIN, PDCD6IP, EGFL7, RBM33, ALDH4A1, IGF2BP1, BRD10, MYORG, TMPPE, SMIM5, CHSY3, FAAP100, RAB11FIP3, GPBP1, INPP5A, VANGL1, SLC35F6, PCDHA11, SDC1, CD276, PDCD7, SLC9A5, NSA2, N4BP1, MYO18A, HOXB3, AKT2, USP14, HYAL1, CBFA2T2, RAB10, SHPRH, RPP25L, EEF1AKMT3, SIPA1L3, PDXK, MARK1, ARHGEF10, OLFM1, CIPC, ZDHHC12, GRSF1, SHISA5, AGK, RAB11FIP1, ZFYVE27, ARHGEF40, HACD2, BCL2L11, BYSL, ZC3HAV1L, WBP2, CIAPIN1, PTBP3, MAPK1, ZNF552, SFSWAP, RAB18, HNRNPU, C11orf68, AP5S1, ZFHX3, SAMD12, NTNG1, ADAM10, PDK4, KDM3A, OPA3, RAPGEF5, SLFN11, ZBTB4, CXCL12, FGF2, ARAP1, JMJD8, RTN2, SMG9, BRWD3, SFXN5, ANKRD40, IPO9, PI4K2A, ATXN7L3, SNX21, PFN2, RHOB, AK9, UTP14C, KIF4A, SLC20A2, FOSL2, ARID4A, PRAF2, PCMTD2, TRPS1, GMIP, PDIA4, MYO1C, DIP2B, XYLB, SRSF4, DBF4, NEBL, TIAM1, ST13, SAMTOR, UCK2, LAMP2, ABI2, SIRPA, DLG5, UBALD2, RAN, GLUD1, KCTD13, SLC39A8, RHPN1, HOXA1, SRSF8, LRCH3, KRI1, APH1A, MKNK2, ZC2HC1C, CRP, ABHD3, ZNF248, TAF2, SHPK, CELF2, FYCO1, TMEM245, DYRK1A, TTC31, DCAF7, EDRF1, CDCA7L, FKBP5, S1PR2, PCDHA8, CRLS1, SIAH2, CRTC1, SESN2, CSTF3, RDH11, SORT1, MLXIP, PAIP2, PEX11A, DYNC1LI2, PGR, LYSMD4, VAMP4, QDPR, NUCB1, PAICS, RBPJ, PDPR, AFF4, POLD3, ACTR8, RMND5B, RPL13A, ZNF22, RPL15, QSER1, ALDH1B1, CREBBP, BRAF, MME, RANGAP1, TBL1XR1, PMF1, GOLGA3, NDST1, ATG3, SLC22A5, ATXN2L, PRKCA, ABCB4, ACVR1B, ELAC1, UBE2D3, SH3GLB2, TACC1, UBQLN1, MCU, LMBRD2, PTPN11, ESR1, FRRS1, TIFA, ESRRA, TPD52L2, DPH2, CRAMP1, ARHGAP35, PSME3, SLC35C1, SSH1, COMMD10, LEPROTL1, CDS1, BAIAP2, B3GALT6, COASY, ATP6V1E1, UBR7, PRRC2A, TMEM63A, TRIM35, ZNF280B, ZBTB34, ACVR1, PDE4B, NUMB, RPL23A, YAP1, ACAD9, TBKBP1, EARS2, AATF, APMAP, ATRNL1, MACROH2A1, CHST14, RUVBL1, RAP1GAP2, MAP2K3, CYTH3, NT5DC3, NAPB, CENPB, PEBP1, FCF1, PPP1R12B, TRPV1, ZNF236, CAND1, PRRC1, NFIA, RFWD3, IRGQ, ORAI1, GEMIN6, PAX8, IGFBP5, ZNF770, NKTR, ODR4, SETD7, IGF2, WDR55, FBXO36, CNKSR1, FBXO44, PAG1, BRD4, CMTM3, EXO5, SLC35A4, GRPEL2, MAPKAPK3, AACS, ATP11A, DHTKD1, PRXL2B, IMPA1, VEZF1, PREPL, SLC2A14, SULF2, LRPAP1, MYO1F, BIN3, ACAP2, C18orf32, EYA3, C1QTNF5, CCR7, ADAMTS6, NOL3, ADCY9, H2AC11, SAR1B, RBM27, RFX7, MAZ, SLC7A1, TMX3, KLHL42, FANCI, TLE4, NARF, RIT1, PRDM1, WIZ, NABP2, ADGRG6, AP1M1, CCDC174, SH3TC2, SNX13, CYB561D1, TNFRSF10D, CDC42EP4, CHD9, CDYL2, NR1H4, CLEC16A, PA2G4, METTL4, GLOD4, SLC43A2, RNF43, MAN2B2, DHX58, SIN3B, NFAM1, CHIC1, GMPS, BNIP3, STING1, LBH, LPL, HNRNPH1, IL2RB, SIRT6, USP34, MOB3B, TOP1, TENT5A, CDKN1A, PLA2G12B, ZRANB1, SPON2, PCDHA10, TUBB, EPHA7, NEIL2, ARC, AARS1, B4GALT6, TOR4A, DEPP1, LHFPL4, DENND11, CD274, AHDC1, ZNF335, POLE4, GRPEL1, IBA57, PTCD3, KLF15, TRMT61A, SNX10, DSP, SPRED2, AKAP13, RIC8A, BCDIN3D, ZNF473, HDAC4, FRMD4A, ELK4, PRKCE, BCL9L, SNX1, APLP2, ERGIC1, NCR3LG1, KDM5A, RBM15B, CCDC22, ZNF649, SELENOF, CNNM4, ADM2, APCDD1, MAP2K6, PPP2R3A, MYCN, ATM, DPY19L1, MND1, C4orf46, ZNF621, PDGFRB, PRIM2, TWF1, ADAR, ZC3H18, TBC1D9B, RAPH1, PSMA5, KPNB1, EDF1, PPP1R8, SCART1, VPS13C, SNTB2, PCGF3, SLC25A22, PODXL, EXOSC9, TLK2, CDC23, CNTLN, RIC1, TOE1, D2HGDH, ENSA, POLA2, SACK1H, LRRC59, NISCH, ICAM2, AGO1, CENPP, PNPLA6, ZNF511, TPR, VMA21, UBE2L6, TGFBR3, YWHAQ, PIM3, P2RY13, KCNJ11, PEG10, TYRO3, PHKA1, NIPAL3, GNPNAT1, TTL, PRKAB1, YY1, VTI1A, ARAP2, KLHDC10, SAMD1, SEMA7A, FOXO1, COL5A1, ALCAM, PDCD1, VRK2, KANK2, GSTA4, CCND1, NTSR1, CDC40, ERI2, ZKSCAN1, CELSR2, DCTN5, RBM8A, AMOT, CACNG4, SRGAP3, PPAT, WWOX, CCL14, CBLL1, ZNF799, UBE2A, BRD9, ZNF460, RNF38, ZBTB42, ABCG1, RDX, MREG, SULF1, PPM1D, STYX, DDX52, MYO1D, TATDN2, H6PD, ATP2B4, NOL9, SOX6, HMGCR, ATP9A, RSBN1, CBLB, MBNL2, LLGL2, IFNAR1, CLN8, TGFBRAP1, TRIM8, RBM22, NCLN, HILPDA, GTPBP4, ZNF572, C5orf24, B4GALT1, PXDN, NPLOC4, ASPM, ZNF618, GFM1, ALDH3A2, SFT2D3, JADE3, KIF23, DUSP9, URB2, ASXL1, COL6A2, CARF, TIMM50, ARHGAP1, UBL4A, MOXD1, CDC42BPA, PTOV1, C19orf25, BCCIP, ARFGAP3, RRN3, C2CD2, MBD5, FBXL20, ATRN, SELPLG, HMMR, NR3C1, LAPTM4B, MAPT, WDFY3, E2F4, REPIN1, GALNT10, FLOT2, DBT, RNF103, HSPA12A, CAPN1, IRX2, SPC24, TYW2, GREB1, EFHD2, LARP4, OTUB2, PHACTR4, DACT1, FAM43A, CEP170B, SNUPN, LENG8, SPATA2, ICE2, KMT2C, LARP1B, ATXN1, BAZ1B, GUK1, PTMS, JPT2, KCNK6, SMG7, FAM168A, RBM14, RBM12, NDE1, TCF7L2, SHANK3, PPP3R1, CRY2, PEX5, LONP2, EDC3, HERC2, WBP1L, SCMH1, CRKL, FOXQ1, YME1L1, NUP62CL, CFAP184, BEND4, MEF2D, MIER1, ANKRD54, MMP14, SURF6, SMAD2, DNMBP, ARFGAP1, CLCN5, WSB2, NONO, PXYLP1, USP6NL, ZNF443, ZC3H7B, RSL1D1, ARHGAP18, SLC66A2, GLS, RAB31, DAZAP2, EFNA5, FHDC1, LRRC58, TIMP2, MOB3C, RBBP9, TSPYL4, PSD3, ACOT7, ELAVL4, ZXDB, EML4, AKNA, PAFAH1B1, PIGS, RNF169, SLC16A2, MAPK4, ARL6IP5, ZSCAN29, ZNF124, RTN3, SAMD8, ANGEL1, NT5DC1, PKM, HPGD, NT5E, SLC25A6, TCF12, MN1, SARAF, HDDC2, PDLIM5, R3HDM4, RAB26, TMEM208, CMTR1, TAF4, RANBP17, SKA2, ZHX1, NQO1, PLXND1, SUN1, PRKAA1, DNAH11, RCOR3, HOXD1, CRNKL1, TP53INP1, WDR26, HACL2, HNRNPA3, UCK1, CLUH, BCL2L2, WDR5B, JDP2, IQCJ-SCHIP1, ARMH3, BAZ2A, MAMLD1, CHMP7, THAP11, CDCA8, ESYT2, ACACA, GYS1, TBC1D24, FKBP10, TANC2, TXNL4B, GPR180, GPATCH2L, CCK, PLIN3, STXBP3, SIDT2, TOGARAM1, RAB13, PIM2, RPS6KA3, HMG20A, FADS2, RFC1, GNA12, VAPB, MZT2A, GNA13, PNO1, SPTLC2, WDR75, PIP4K2A, ESRP2, CELSR3, CANX, TMPRSS13, GPAM, PML, PCDHAC2, APPBP2, MLEC, CDC14B, DDX31, NDRG1, KCNAB2, KRABD4, SLC66A3, FZD5, SAA2, KLF13, HERC3, ZNF679, SETX, HEMK1, HECTD2, FRY, ALS2, MTM1, TBX3, CD59, DNAJC5, ATRAID, PRPF40A, RNF168, MAP1S, RIMOC1, ARK2N, SLC2A3, PDS5A, RBM14-RBM4, IL10RA, WNT5A, KDM2A, HNRNPC, CAMKK2, FSCN1, NUP155, KDSR, USP2, MYO18B, TICRR, C1orf21, BEST3, ZNF507, KREMEN1, XPNPEP3, CPEB3, FZD4, TEC, PHACTR2, FKBP8, CHAMP1, PRELID3A, SAMD10, NCOA3, XIAP, ENGASE, SCARA3, KMT2D, EIF4G3, TOLLIP, SERPINE1, ZSWIM6, MMS19, TGFBI, SLC39A14, SNAP23, JADE1, PKDCC, KIN, OTUD4, MGAT4A, KIZ, WARS1, RGS3, DCBLD1, WDR73, RAPGEF6, NUAK2, RAF1, CAPRIN2, SLC11A2, KCTD20, POM121, CEP85, ABCA3, ARL8B, EFNB2, YWHAG, RALGAPA1, ZFAT, MIEF1, CLDN2, PPP4R1, MEN1, LNPEP, ELAVL1, RTTN, COL27A1, ZNF451, WDFY2, WDR81, LSM14A, CCDC117, GSAP, TXNDC17, GRB2, FLII, GATAD2A, UBE2K, PAK2, PIK3R1, SPECC1L, RBPMS, NSFL1C, STUB1, C1QTNF6, ZNF3, MTG1, HIC2, JUNB, HECTD4, OGFOD1, SLC6A8, CRISPLD2, GLI4, SNRPD1, MIS12, PURB, REEP6, NAA50, PPM1L, PRKAR2A, TMEM63C, CAVIN2, UBXN2B, NAV2, SPIN1, UBE2W, EXOC3L4, ELOF1, CYFIP1, SGSM2, PHF5A, SPOCK1, PHB2, PAK1, MYH9, PTPN14, ATP5PD, MFAP1, APOOL, MFRP, CASP7, LYPD6, ARL2, ARL4A, CCDC86, RHBDD1, AFAP1, RNF41, POGLUT1, ATP6V0B, TRPM1, HS6ST1, ZMYND11, LIF, RCHY1, LRRC28, U2SURP, VPS37B, NR2F6, DMTF1, GFI1, TMEM68, XRN1, CAMK2G, TCF3, NPC1, EXOC2, MLXIPL, IRF2BP2, DLAT, C14orf132, PLCG1, AMFR, AAR2, ATP7B, AP4B1, FBXO45, REST, JRK, CBX1, AP1AR, USF3, EEPD1, ZNF580, BCL2L1, BLTP3A, ERLIN2, SLC26A2, NRF1, RABEP1, EMP1, SMAD4, ZMYM1, TBL1X, DTYMK, ANKRD52, TMEM18, PCDHA4, SLC31A1, ARID3A, NPM1, PER2, ERC1, UST, FOXN3, EPB41L3, MAST3, C6orf89, AGFG1, ZBTB10, XXYLT1, TMEM184A, CDYL, TSC22D2, ISCA2, ETS2, RNF10, PKN3, DDX6, SCN9A, MARCKSL1, RNF215, MAP1B, RUNX1, SMAD5, ALMS1, MKLN1, RPL17-C18orf32, KLHL8, MBIP, WDR48, ZNF317, FNTA, DCAF12, RAB29, TECPR2, H2AZ2, DRC4, SLC7A2, GLYR1, VASH2, SRSF2, GMEB1, SCNN1D, KCNH5, FGFR3, DEDD, FOXO3, EEF1A2, GBP2, USP6, CRTC2, SSH2, ARCN1, CHML, CNOT6, PANK2, C17orf58, CDC42EP3, TANK, GATC, PCDHA12, METTL2B, EIF4EBP2, DFFA, TMEM184B, FANCA, MCCC2, SLC25A13, SEC13, THBD, UBE2Z, ANP32E, DGKQ, FAT2, OSBPL3, DDAH1, NHSL3, ACVRL1, YARS1, ZCCHC3, KPNA6, PTPA, NUDCD3, ANK1, DGCR8, PCDHA7, H4C15, TENT4B, TPD52L1, ZNF704, TOB2, MXRA7, MED26, MRC2, RPL31, E2F7, SRSF3, IL6ST, TENM3, CTTNBP2, SUFU, AAK1, FUT4, SLC75A1, DMXL2, SLF2, PAAF1, RCN1, COL4A5, USP40, BAX, POMT2, SRCIN1, DCTPP1, SINHCAF, PLAGL2, ABL1, SOX7, JUP, COLGALT1, PAPOLA, DNAJC10, CIZ1, MFAP5, LAS1L, HSDL1, PRKAR1A, TINF2, PCBD1, IFI6, ZBTB43, ZC3H12C, CEP41, HOXB4, CYTH1, TM9SF3, DEDD2, ZBTB20, TRAPPC10, ABHD4, CFLAR, ABAT, GIMAP6, TCOF1, TP53I11, AP3M1, PTK2, PTPRF, PTGFRN, ZMYM3, ZNF354C, NCAPG, HIVEP3
Column: Table4.xls-Sheet1-starbase
Caption: Click here for additional data file

Paper: PMC8634842
